Paper: PMC11781553
Source: Rummagene, which extracts columns of genes from supplementary tables. Genes are given as human symbols even where the study used another organism, and not in the table's order.

Column: acd-36-157.nxml--Name
Genes (8): GAPDH LATS1 LATS2 TEAD1 TEAD2 TEAD3 TEAD4 YAP1
